Paper: PMC6777732
Source: Rummagene, which extracts columns of genes from supplementary tables. Genes are given as human symbols even where the study used another organism, and not in the table's order.

Column: v1.xml-Table_1-Gene
Genes (23): CDK12 ATM EGFR MTOR KRAS NF1 APC ABL1 RAF1 GNAS STK11 BRCA1 BRCA2 SMO KIT PTPN11 ERRFI1 TP53 ALK PTEN PDCD1LG2 MDM2 CCND1
